Paper: PMC8161955
Source: Rummagene, which extracts columns of genes from supplementary tables. Genes are given as human symbols even where the study used another organism, and not in the table's order.

Column: 12964_2021_707_MOESM2_ESM.xlsx-Sheet1-Gene
Caption: To investigate the mechanisms of the tumor suppressor effect of miR-**1**  Additional file 1: Table S1. List of 230 potential targets of miR-1250-5p predicted by bioinformatics platform miRwalk 2.0
Genes (220): ABLIM2, ACAD10, ACOT11, ADAM19, ADAMTS18, ADD2, AGO2, AGPAT4, AIFM1, ALDH5A1, ANKRD28, ANXA11, ARFGAP1, ATG2B, ATG7, ATP11A, ATP2A2, B3GNT7, B4GALT7, BCKDHB, BCL2, BCL2L11, BRAF, BSN, C16orf46, C19orf44, C2CD2, CALHM1, CAPN15, CAT, CBFA2T3, CBLN3, CCDC93, CDC25A, CELSR1, CEP104, CERS3, CES3, CHRNA4, CLCN5, CLYBL, CNOT6, COL18A1, COLGALT2, CORO2B, CREBL2, CSNK2A1, CYP21A2, DAB1, DAGLA, DENND5A, DHCR7, DNAJA3, DNAJC18, DTNA, DUSP3, ECE1, EEIG1, EFHD2, ELF3, ELFN2, ELL, ELOF1, ENDOD1, EPN2, ERC1, ESS2, ESYT2, FAAP100, FBXL7, FBXO41, FGFR3, FHIP2A, FHIP2B, FMNL3, FNBP1L, FOXK1, GALNS, GAREM2, GFRA1, GFRA2, GPAM, GPIHBP1, GRAMD1B, GRAMD4, GRIN1, HABP4, HES2, HILPDA, HMCES, HOXC6, IER5L, IFNAR1, IGFBP2, IQCE, ISX, KDM2A, KIAA0513, KIAA1549, KLF8, KLHDC7A, KLHL2, KY, L1CAM, LCAT, LDHD, LDLRAD2, LDLRAD4, LHFPL2, LOXL3, LRATD2, LRRC19, LRRC2, LRRC32, LRRC38, MAPK1, MBD2, MECP2, MED15, MGRN1, MIDN, MIEF2, MLXIPL, MOK, MORN1, NANOS2, NAV1, NCAN, NDOR1, NEURL1B, NF2, NIPA1, NRBP2, NUDT14, OLFML2A, PACS2, PALLD, PALM2AKAP2, PANK1, PANK4, PANX2, PDCD2, PGGHG, PGPEP1, PHTF2, PIGQ, PKNOX2, PLEKHM1, PLXNA1, PML, PNMA1, POC1B-GALNT4, PPIE, PPM1F, PPP1R12B, PPP1R13B, PPP6R3, PRELID2, PRKCA, PRX, PTPA, PTPRO, PXT1, QKI, RBM47, REEP1, RGS6, RNF213, RPL28, RREB1, SGPP1, SH3BGRL2, SH3PXD2B, SLC22A23, SLC4A7, SLTM, SMPD3, SNX22, SORL1, SPIRE1, SRGAP2, SS18, SSX2IP, STXBP4, SURF4, SYNM, TMEM120B, TMEM87A, TNFAIP2, TNN, TNRC18, TOLLIP, TP53AIP1, TPD52, TPPP, TRAF4, TRAPPC10, TSHZ2, TSNARE1, TSPAN3, TSPEAR, TTLL11, UBE2H, UBL3, UBTF, UGGT1, UST, VCAN, WDR1, XIAP, ZDBF2, ZDHHC23, ZDHHC3, ZNF17, ZNF304, ZNF585A, ZNF765, ZNF775, ZNF827, ZNRF3
